Paper: PMC12713315
Gene lists read by software from the paper's tables and supplementary files (Rummagene). Names were converted to human gene symbols, whatever the organism studied; row order is not kept.

Column: Table1.xlsx-Supplementary_Table_S3-Unnamed_1
Genes (19): DNAJA3, WDR48, CDK8, SCN11A, KDM5B, CHCHD2, NALCN, VASN, TTC21A, ITGB3BP, ZNF713, NMRAL1, RPSA, HMOX2, CORO7, NIPSNAP2, ATP5F1C, ITIH2, KIN
